Paper: PMC8198234
Source: Rummagene, which extracts columns of genes from supplementary tables. Genes are given as human symbols even where the study used another organism, and not in the table's order.

Column: ijms-22-05667.nxml--Gene
Caption: as an internal control to normalize the genes. The primer sequences are shown in **Table 1**  Primer sequences used for real time RT-PCR analysis18SNGALICAM-1iNOSIL-6NOX1NOX2NOX3
Genes (6): CYBB, ICAM1, IL6, LCN2, NOX1, NOX3
